Gene lists read by software from the paper's tables and supplementary files (Rummagene). Names were converted to human gene symbols, whatever the organism studied; row order is not kept.

Genes (13): ALKBH5, FTO, HNRNPA2B1, HNRNPC, METTL14, METTL3, METTL4, VIRMA, WTAP, YTHDC1, YTHDF1, YTHDF2, YTHDF3
Column: ijms-23-07165.nxml--Proteins
Caption: YTHDF2, and YTHDF3, as well as the writer METTL4, were detected in the cytoplasm (**Table 2**)  Summary of analyzed proteins and their correlation with OS in the UHB CC cohort. p-values for the group comparison (low vs. high expression) are based on log-rank tests, significance threshold p < 0.5, and estimated hazard ratios (HR) with 95% confidence intervals are based on univariate Cox regression analyses, significance threshold p < 0.5. Q-values are based on multiple hypotheses testing using the method of Benjamini and Hochberg with a significance threshold of q < 0.1. Significant values are highlighted in boldWriterMETTL3METTL4METTL14WTAPKIAA1429EraserFTOALKBH5ReaderHNRNPA2B1HNRNPCYTHDC1YTHDF1YTHDF2YTHDF3

Paper: PMC9266832
